Source: Rummagene, which extracts columns of genes from supplementary tables. Genes are given as human symbols even where the study used another organism, and not in the table's order.

Genes (6): APOB AQP1 KRT222 LENG8 SCD5 SLC3A1
Column: JCP-234-22753.nxml--Gene_symbol
Caption: for patients with KIRC was 36 to 3,377 days, and the median OS was **1**  Seven genes significantly correlated with overall survival in multivariate Cox regression analysisKRT222LENG8APOBSLC3A1SCD5AQP1

Paper: PMC6771988
